Paper: PMC13811952
Gene lists read by software from the paper's tables and supplementary files (Rummagene). Names were converted to human gene symbols, whatever the organism studied; row order is not kept.

Column: Table_1.docx-2-Item
Genes (19): STAG1 BMP8B KCNN3 KCNN4 STAG2 SP3 SP1 AK2 AK3 CACNA1F JUN SP2 CD47 AK1 GTF3A AK5 GPR143 AK4 STAG3
